Source: Rummagene, which extracts columns of genes from supplementary tables. Genes are given as human symbols even where the study used another organism, and not in the table's order.

Genes (8): AKT1 CASP3 IL1B JUN MAPK8 PPARG PTGS2 TNF
Column: ABB-2025-5493390.nxml-Table_2-Target

Genes (107): ACHE ADCYAP1 ADH1C ADRA1A ADRA1B ADRA1D ADRA2A ADRB1 ADRB2 AHR AHSA1 AKR1B1 AKR1C3 AKT1 ALOX5 AR BAX BCL2 CACNA1S CASP1 CASP3 CASP8 CASP9 CDK1 CHRM1 CHRM2 CHRM3 CHRM4 CHRM5 CHRNA2 CHRNA7 CTRB1 CYP1A1 CYP1B1 CYP3A4 DIO1 DRD1 DUSP4 F7 F9 GABRA1 GABRA2 GABRA3 GABRA5 GSTM1 GSTM2 GSTP1 HAS2 HSP90AA1 HTR2A HTR3A ICAM1 IFNG IKBKB IL1B INSR JUN KCNH2 KCNMA1 LTA4H MAOA MAOB MAP2 MAPK8 MMP1 NCOA1 NCOA2 NFKBIA NOS3 NR1I2 NR1I3 NR3C1 NR3C2 OPRD1 OPRM1 PDE3A PGR PIK3CG PLAU PLCG2 PON1 PPARG PPP3CA PRKACA PRKCA PRSS1 PSMD3 PSMG1 PTGS1 PTGS2 PTPN1 RELA RXRA RXRG SCN5A SELE SLC2A4 SLC6A2 SLC6A3 SLC6A4 SLPI STAT1 TGFB1 TNF TOP2A VCAM1 XDH
Column: ABB-2025-5493390-s002.xlsx-Targets-Symbol

Paper: PMC12560116
